Paper: PMC3212555
Gene lists read by software from the paper's tables and supplementary files (Rummagene). Names were converted to human gene symbols, whatever the organism studied; row order is not kept.

Column: pone.0027362.s002.doc-0-Gene_Symbol
Caption: Fifty-five upregulated genes and 50 downregulated genes with more than 2-fold changes were identified (**Table S1**)  Gene profiles regulated by Pyk2. (DOC)  Click here for additional data file
Genes (36): ABCB1, CAV1, CCNA1, CCNG2, CD163, CD55, CXCL1, CXCL11, CXCL3, FGF13, FGF14, FGF2, FOXO3, FOXR2, GAGE1, GAGE12B, GAGE12F, IFNLR1, IGF1R, IGFBP1, IGFBP3, IL11, IL17D, IL18, IL1R2, IL2RB, S100A10, S100A8, S100A9, S100P, SMAD4, SMAD6, SMAD9, TIMP2, TIMP4, VCAN

Column: pone.0027362.s002.doc-1-Unnamed_2
Caption: Fifty-five upregulated genes and 50 downregulated genes with more than 2-fold changes were identified (**Table S1**)  Gene profiles regulated by Pyk2. (DOC)  Click here for additional data file
Genes (57): ANGPTL4, ARHGAP9, ARHGEF7, BAX, CAMTA1, CASP9, CDC25B, CDK2, CLDN2, CMBL, CXCL5, CYCS, DAB2, DBF4B, EGR1, EGR4, FERMT2, FGF18, FN1, FZD6, GPNMB, IER3, IFI16, ITGB3, ITGB4, JAK1, LAMB1, LRRCC1, LTBR, MAP7, MAP9, MCTS1, NOTCH1, NUDT4, OR2C1, OSGIN1, OSTF1, PARD6A, PECAM1, PLAAT4, PSMG4, RASGRP3, RLIM, RPS6KA5, SFRP4, SNCA, STAT1, STAT4, TCEAL1, TCEAL3, TM2D1, TMEM144, TNFSF15, TSC22D3, WNT10A, ZCCHC10, ZNF621
